Paper: PMC7852484
Source: Rummagene, which extracts columns of genes from supplementary tables. Genes are given as human symbols even where the study used another organism, and not in the table's order.

Column: 13346_2020_887_MOESM1_ESM.docx-1-Formulations
Caption: Different polymers, polymer-combinations, and plasticizer proportions were investigated (Tables **S1**)  Supplementary file1 (DOCX 24 KB)
Genes (10): ATP5PF F10 F11 F12 F2 F3 F5 F7 F8 F9
